Paper: PMC12418167
Source: Rummagene, which extracts columns of genes from supplementary tables. Genes are given as human symbols even where the study used another organism, and not in the table's order.

Column: FSN3-13-e70949-s001.xlsx-Table_S3-Ferroptosis_related_inhibitors_drivers_from_FerrDb_database
Genes (414): ABCC1, ABCC5, ABHD12, ACADSB, ACO1, ACOT1, ACSF2, ACSL1, ACSL3, ACSL4, ACVR1B, ADAM23, ADAMTS13, ADIPOQ, AEBP2, AGPAT3, AGPS, AHCY, AIFM2, AKR1C1, AKR1C2, AKR1C3, AKT1S1, ALDH3A2, ALOX12, ALOX12B, ALOX15, ALOX15B, ALOX5, ALOXE3, AMN, ANO6, AQP3, AQP5, AQP8, AR, ARF6, ASAH2, ATF2, ATF3, ATF4, ATG13, ATG16L1, ATG3, ATG4D, ATG5, ATG7, ATM, ATP5MC3, BACH1, BAP1, BCAT2, BECN1, BEX1, BID, BMAL1, BRD2, BRD3, BRD4, BRD7, BRDT, BRPF1, CA9, CAMKK2, CARS1, CAV1, CBS, CCDC6, CD44, CD82, CDC25A, CDCA3, CDH1, CDKN1A, CDKN2A, CDO1, CFL1, CGAS, CHAC1, CHMP1A, CHMP5, CHMP6, CHP1, CIRBP, CISD1, CISD2, CISD3, CLTRN, COPZ1, COX4I2, CP, CPEB1, CREB1, CREB3, CREB5, CS, CTSB, CYB5R1, CYBB, CYGB, CYP4F8, DAZAP1, DCAF7, DDR2, DECR1, DHODH, DLD, DNAJB6, DPEP1, DPP4, DUOX1, DUOX2, ECH1, EGFR, EGLN2, EGR1, ELAVL1, ELOVL5, EMC2, ENO3, ENPP2, EPAS1, ETV4, EZH2, FABP4, FADS1, FADS2, FANCD2, FAR1, FBXW7, FGF21, FH, FLT3, FNDC5, FOXO4, FTH1, FTL, FTMT, FURIN, FXN, FZD7, G6PD, GABARAPL1, GABARAPL2, GALNT14, GCH1, GCLC, GDF15, GJA1, GLRX5, GLS2, GOT1, GPAT4, GPX4, GRIA3, GSK3B, GSTM1, GSTZ1, HCAR1, HDDC3, HELLS, HIF1A, HILPDA, HMGB1, HMOX1, HRAS, HSF1, HSPA5, HSPB1, IDH1, IDH2, IDO1, IFNA1, IFNA10, IFNA13, IFNA14, IFNA16, IFNA17, IFNA2, IFNA21, IFNA4, IFNA5, IFNA6, IFNA7, IFNA8, IFNG, IL1B, IL6, INTS2, IREB2, ISCU, JUN, KDM3B, KDM4A, KDM5A, KDM5C, KDM6B, KEAP1, KIF20A, KLF2, KLHDC3, KMT2D, KRAS, LAMP2, LCE2C, LCN2, LGMN, LIFR, LIG3, LONP1, LPCAT3, LPIN1, LYRM1, MAP1LC3A, MAP3K11, MAP3K14, MAPK1, MAPK14, MAPK3, MAPK8, MAPK9, MAPKAP1, MARCHF5, MDM2, MDM4, MEF2C, METTL14, MFN2, MGST1, MIB1, MIB2, MICU1, MIOX, MLLT1, MLST8, MMD, MPC1, MS4A15, MT1G, MTCH1, MTDH, MTF1, MTOR, MUC1, MYB, MYCN, NCOA3, NCOA4, NDRG1, NEDD4, NEDD4L, NF2, NFE2L2, NFS1, NOS2, NOX1, NOX3, NOX4, NOX5, NQO1, NR1D1, NR1D2, NR4A1, NR5A2, NRAS, NT5DC2, NUPR1, OSBPL9, OTUB1, P4HB, PANX1, PANX2, PAQR3, PARK7, PARP1, PARP10, PARP11, PARP12, PARP14, PARP15, PARP16, PARP2, PARP3, PARP4, PARP6, PARP8, PARP9, PDK4, PDSS2, PEBP1, PEDS1, PEX10, PEX12, PEX2, PEX3, PEX6, PGD, PGRMC1, PHF21A, PHKG2, PIEZO1, PIK3CA, PIR, PLA2G6, PLIN2, PML, POM121L12, POR, PPARA, PPARD, PPARG, PPP1R13L, PRDX1, PRDX6, PRKAA1, PRKAA2, PRKCA, PROK2, PROM2, PRR5, PTEN, PTPN18, PTPN6, QSOX1, RARRES2, RB1, RBMS1, RELA, RICTOR, RPL8, RPTOR, RRM2, SAT1, SCD, SCP2, SELENOI, SENP1, SESN2, SIAH2, SIRT1, SIRT2, SIRT3, SIRT6, SLC11A2, SLC16A1, SLC1A5, SLC25A28, SLC38A1, SLC39A14, SLC39A7, SLC3A2, SLC40A1, SLC7A11, SMAD7, SMG9, SMPD1, SNCA, SNX4, SNX5, SOCS1, SOX2, SQSTM1, SRC, SREBF1, SREBF2, SRSF9, STAT3, STING1, STK11, SUV39H1, TAFAZZIN, TBK1, TERT, TF, TFAM, TFAP2A, TFR2, TFRC, TGFB1, TGFBR1, TIMM9, TIMP1, TLR4, TMBIM4, TMSB4X, TMSB4Y, TNFAIP3, TOR2A, TP53, TP63, TRIB2, TRIM21, TRIM26, TRIM46, TSC1, TTPA, TXN, TYRO3, ULK1, ULK2, USP11, USP35, USP7, VCP, VDAC2, VDR, WIPI1, WIPI2, WWTR1, YAP1, YTHDC2, YY1AP1, ZEB1, ZFP36

Column: FSN3-13-e70949-s001.xlsx-Table_S5-The_instrumental_variables_of_ferroptosis
Genes (159): ABHD12, ACADSB, ACSF2, ACVR1B, ADAM23, ADAMTS13, ADIPOQ, AKR1C1, AKR1C3, ALOX15B, AMN, ARF6, ASAH2, ATG3, ATG5, ATG7, BACH1, BCAT2, BECN1, BID, BRD2, BRD4, BRDT, BRPF1, CA9, CBS, CD44, CDC25A, CDH1, CDKN1A, CFL1, CHP1, CIRBP, CISD1, CISD2, COX4I2, CP, CTSB, CYB5R1, CYGB, DDR2, DECR1, DLD, DNAJB6, DPEP1, DPP4, ECH1, EGFR, ELAVL1, ENO3, ENPP2, FABP4, FH, FLT3, FTL, FTMT, FURIN, FXN, G6PD, GABARAPL1, GABARAPL2, GCH1, GDF15, GJA1, GLRX5, GOT1, GSTM1, GSTZ1, HIF1A, HMGB1, HMOX1, HRAS, HSF1, HSPA5, HSPB1, IDH1, IDO1, IFNA1, IFNA10, IFNA14, IFNA16, IFNA2, IFNA21, IFNA4, IFNA5, IFNA6, IFNA7, IFNG, IL1B, IL6, JUN, KEAP1, LCN2, LGMN, LIFR, LONP1, MAP1LC3A, MAPK1, MAPK14, MAPK3, MAPK8, MAPK9, MDM2, MDM4, MEF2C, MIOX, MUC1, MYB, NDRG1, NQO1, NR1D1, NR1D2, NR4A1, NR5A2, OSBPL9, P4HB, PARK7, PARP1, PARP11, PARP16, PEBP1, PGD, PGRMC1, PIEZO1, PIR, POR, PPARA, PRDX1, PRDX6, PRKCA, PROK2, PTEN, PTPN6, RARRES2, RB1, RRM2, SAT1, SIRT2, SIRT3, SLC3A2, SMPD1, SNCA, SNX4, SNX5, SOX2, SQSTM1, STAT3, TF, TFR2, TFRC, TGFB1, TIMP1, TLR4, TNFAIP3, TP53, TRIB2, TXN, TYRO3, VDR

Column: FSN3-13-e70949-s001.xlsx-Table_S7-Summary_statistics_of_the_causal_estimates_of_ferroptosis_proteins_on_Recurring_oral_aphthae_p_5e-08_r2_0_1_kb_10000
Genes (137): ABHD12, ACADSB, ACVR1B, ADAM23, ADAMTS13, ADIPOQ, AKR1C1, AKR1C3, ARF6, ASAH2, ATG5, BACH1, BCAT2, BECN1, BID, BRD2, BRD4, BRDT, BRPF1, CA9, CBS, CD44, CDH1, CFL1, CHP1, CIRBP, CISD1, CISD2, COX4I2, CP, CTSB, CYB5R1, CYGB, DDR2, DECR1, DLD, DNAJB6, DPEP1, DPP4, ECH1, EGFR, ELAVL1, ENO3, ENPP2, FABP4, FH, FLT3, FTL, FTMT, FURIN, FXN, G6PD, GABARAPL1, GABARAPL2, GCH1, GDF15, GJA1, GOT1, GSTM1, GSTZ1, HMGB1, HMOX1, HRAS, HSPA5, HSPB1, IDH1, IDO1, IFNA1, IFNA10, IFNA14, IFNA16, IFNA2, IFNA4, IFNA5, IFNA6, IFNG, IL1B, JUN, KEAP1, LCN2, LGMN, LIFR, LONP1, MAP1LC3A, MAPK3, MAPK8, MAPK9, MDM2, MDM4, MIOX, MUC1, MYB, NDRG1, NQO1, NR1D1, NR4A1, NR5A2, OSBPL9, P4HB, PARK7, PARP11, PARP16, PEBP1, PGD, PGRMC1, PIEZO1, PIR, POR, PPARA, PRDX1, PRDX6, PRKCA, PROK2, PTEN, RARRES2, RB1, RRM2, SAT1, SIRT2, SIRT3, SLC3A2, SMPD1, SNCA, SNX4, SNX5, SOX2, STAT3, TF, TFR2, TFRC, TGFB1, TIMP1, TNFAIP3, TP53, TRIB2, TYRO3, VDR

Column: FSN3-13-e70949-s001.xlsx-Table_S8-Unnamed_1
Genes (10): CTSB, DECR1, DLD, ECH1, EGFR, FTMT, GJA1, HSPB1, IFNA16, IFNA4
